Source: Rummagene, which extracts columns of genes from supplementary tables. Genes are given as human symbols even where the study used another organism, and not in the table's order.

Genes (19): BRAF, KRAS, LZTR1, MAPK1, MRAS, NRAS, RAF1, RIT1, RPS13, RPS15, RPS16, RPS17, RPS18, RPS19, RPS5, RRAS2, SOS1, SOS2, SPRED2
Column: TEMI_A_1823890_SM6752.docx-0-Sample_ID
Caption: Clean_copy_of_supplementary_files.docx  Click here for additional data file

Paper: PMC7534308
